Paper: PMC3511786
Gene lists read by software from the paper's tables and supplementary files (Rummagene). Names were converted to human gene symbols, whatever the organism studied; row order is not kept.

Column: v1.xml-TABLE_1-Type_of_CVIPtools_texture_measure
Genes (8): ATP5PF, F10, F2, F3, F5, F7, F8, F9
